Paper: PMC11063905 (part 2 of 15)
Gene lists read by software from the paper's tables and supplementary files (Rummagene). Names were converted to human gene symbols, whatever the organism studied; row order is not kept.

Column: mmc2.xlsx-Table_S1-LumB
Genes (2317): IDE, F2RL2, PNPT1, IL18, HAND1, RBL2, KISS1R, PGD, GOLGA5, ATP6V0A4, COG1, CXCL11, TNFRSF13C, PRTN3, F13A1, VAMP8, CDC25C, NUP133, TRIM37, OPRD1, GABRA5, LBR, PARP16, PSMB10, LRRC58, PRDX1, PRMT5, NDUFS6, LBP, TNFRSF18, DLGAP5, NCOA3, FGFR2, STX3, OAS1, AVPR1A, ADRB1, NOTCH1, RIPK3, CDKN2A, SH3GLB2, PKLR, IRF8, WWP1, OR7G2, RNASEH2A, SP2, ISG15, SSBP4, HDAC11, RIGI, CDK2AP1, UGT2B10, NEUROG1, ORC6, PDHA2, ERCC6L, KIF20A, ULK3, SP1, RETN, VAV1, PXMP2, ACACA, ADPGK, PRODH, FSD1, TFAP2A, PPFIA2, ADRA2C, SCYL3, GOT1, LYZ, SYT3, MSH5, CES5A, CASP2, NKX2-1, ITK, GRIN1, RAD51, MOGAT3, GRK5, TUBB3, USP4, HAUS2, INS-IGF2, TRIM55, MAPRE1, OR9I1, RASSF1, SMAD2, APOA1, CTPS2, PCDHA4, DSN1, OR10AD1, KCNC1, COL6A2, HMGA1, CCR1, ITGA2B, PRDM9, EIF4H, CYP2A13, FAM81A, SALL4, CBX5, RARA, MUC19, MC5R, STIP1, GGT1, SOX2, BCL11A, HSPA4, CDX4, CPLX2, CD5, RGS4, TRIP13, MAX, PPP3CA, PNMT, PRKCG, ACTL6B, CD79B, ADCY7, MTNR1B, KCNK1, MAGEB6, PHLDA2, ENTPD3, DPYSL4, UGT1A1, PI4KA, CSTF2T, BIRC5, MUC4, PI4K2B, WNK1, EFNA1, ALB, PRMT3, EIF4A2, SP8, CD44, MATN1, KLHL23, CEACAM5, PRKCZ, IL6ST, TGM3, ADORA1, POU3F2, IPO7, HTR1A, MCHR2, NME4, CLK1, TPX2, OPRM1, CDKN2D, NUP85, C1QTNF6, GATA5, FGF19, EFNA3, DAXX, MSH2, RPA4, CRCT1, FOXA1, CCL4L2, IFNA14, COL27A1, LTB4R, MYT1, MMP9, CDH2, TYRO3, CDC5L, APEX1, KIF5B, ENTPD8, CCL11, TRIM36, GTF2F1, KRT31, BDKRB1, HS3ST3A1, SPDL1, NUP210, STAU1, ASXL1, EPHA5, ING1, CEP152, SLC34A1, NEK3, NPW, HSPA8, GRIN2D, GNG8, ALOX12B, ANAPC7, POU2F1, KLK1, SPEG, COX4I1, RMI1, ATP6V1A, HAL, ALDH7A1, NUP37, PRSS23, CYP2C8, PLA2G6, PHOSPHO1, HOXD4, CATSPERG, ENO2, CCR5, ZSCAN1, FCGR1A, BRCA1, UBQLN1, YWHAE, COL8A2, SYK, PSMC6, CEP72, C4BPB, MAGEA1, NDUFB9, AKT2, PRKD2, UCP2, NRBP1, USP9X, UCHL5, PRMT6, PLCB3, STK24, OR4C11, ADAM12, CYP2C19, CCR8, PTGS2, XCL1, NCAPG, TTR, EZH2, PIK3CB, F2RL1, CCR10, GNG4, STK10, RCC2, CENPP, CGB5, KCNC2, PMS1, CTSK, PRIM1, APC, BARX1, PRKCD, RSAD1, CD40, RPL4, IGFBP3, OR9G1, GABARAP, EIF2B1, HSPA1A, RAC2, RUVBL1, COL21A1, MPP1, RHOXF2, EXOSC5, KCNG3, MC2R, EPHA3, LHB, CTTN, GRB10, PSMB5, BAK1, LRRFIP1, POSTN, BFSP1, F12, SORD, NDC80, EIF4E, ONECUT1, FSIP1, RAN, PNLIP, DVL3, ROCK2, FRAT1, ZDHHC23, USP14, KNG1, GSK3B, PTPN1, PIM2, GOLM1, FATE1, KIF2C, JUN, SRA1, ADCK2, POU2F2, ZNF205, OR10T2, RNF216, MAP1LC3B, XBP1, WASL, SAFB2, IRF9, FOXP3, CCL1, CDCA2, CBFA2T3, MCHR1, OR10A7, AMBP, TOX, SSX3, SPATC1, COMMD3, LIG3, CYP1A2, U2AF2, APOL1, PRAME, ZDHHC12, SLC1A1, TAC3, IFI27, LY6E, YWHAQ, DLX1, SELPLG, TBX20, KCNK9, CHAF1B, PTK2, STUB1, CDK5RAP2, ZHX1, RHOD, ADCY9, TGS1, OR1A2, FGA, DEPDC1, INPP5B, AHSP, PPP1R1B, GNAI3, TACR3, ITPKA, WNT9A, PKIB, HOXB1, PLCG2, SIRPA, SDC1, SRP9, EEF1G, GALR3, CCHCR1, LCAT, RPS6KB1, EXOC2, PDPK1, NUCLEOLIN, OGDHL, CDCA3, RBM17, HCRT, MED1, ITGA8, PKP4, AHSG, MLNR, ASCC1, COL4A2, SP4, POLD4, TICRR, FSHR, CCNF, ANKS4B, DPPA2, SLC27A2, RALGAPA1, HSFX1, AK1, USP32, ETV7, GNAQ, HAUS6, MAPT, CCL20, CARM1, NEK8, AGTR1, EPHB3, SIAH2, PPP1R2, MAD2L1, GPR65, MBD3L1, ANXA2, PRMT8, PPP2R2C, PMCH, RPS6KA1, FGL1, IL10RB, RPL13, GNG3, GUK1, USP7, AGT, ANG, GRM4, CXCR2, PSMA4, WNT3A, CTSD, RIMS2, CCNB1, ABCC8, SUPT6H, PGR, DBF4B, SELL, YTHDF1, POP7, CBX2, SHH, CYP11B2, BGN, CCL3, CDK2, GLUD1, GHSR, UGT2B17, SRF, KCNAB2, RAC3, ADCY2, MAPK8IP3, LEF1, CYP3A43, SRXN1, SPIB, RAC1, MTUS2, EDN1, TK1, ITGA2, CENPC, ZBTB32, LRRC26, AGR2, GFRA1, WDR38, FADS2, LRP10, CCNE2, CNDP1, HLA-G, TF, NOX3, TNK2, UGT1A8, IL12A, HTR1B, SYT1, CETN2, PACSIN2, GNA14, GTF2B, NR5A1, ARSB, GUSB, ADRA1D, AK5, TEX14, FGF5, HLA-A, AURKC, FANCC, CD74, GNG2, BRF2, COL5A3, MSH3, RPS6KA4, SEMG2, MCRS1, CMTM2, SMN1, PSMA6, YES1, PTPRC, HPRT1, FST, COX7C, OR5AK2, INPPL1, AREG, PSMC5, KLK3, NRIP3, NKX2-5, OAS3, DRD2, BMI1, EDNRA, ITGB3, RELB, COL11A1, PSMB2, CTTNBP2, GNB5, PHACTR3, CITED2, CEP55, CR2, PIAS2, SOD2, ANAPC16, IFNG, OR5D16, SREBF1, RHBDL1, IL23R, KDM5B, SAMSN1, IFNA17, CSF3R, GABRA1, SLC4A1, IL24, DHX32, DMP1, PLA2G2F, QDPR, CCL5, ZNF428, RXFP4, PSMB3, GNRH2, CBX4, RIBC2, TLX3, DISC1, APOA5, ATOH1, IAPP, ZW10, KRT8, DMC1, OR10P1, PRM2, OR1J4, GLI3, SDC2, WEE1, GPRC6A, NKX2-3, LGR5, FCER2, PIK3R4, IFI30, CIT, NR1H2, DAPK2, SNRPG, VAV3, MAPK8IP2, MAGEA4, USF2, CAMK2B, MYD88, PREP, OR8D2, SDS, POLR2E, E2F1, XCR1, ZWILCH, OSM, GRAP2, PAX6, MCM3, SIX3, ABL2, GATA6, HOXC6, SHCBP1, MYCBP, SSTR4, HSP90AA1, OTUB2, HELLS, MAGEA11, CPNE7, UMOD, CHRM2, CDK9, SMAD3, NTS, HDLBP, PCBP2, VCX3A, MPP3, PGK2, CDK5R1, AANAT, MESP2, DCD, TMEM212, CSH1, HTT, AKAP8L, UTS2R, XRCC6, CPAP, HEMK1, TIMP2, PTBP1, KCNQ1, MYCN, CA2, MS4A7, CAPN1, PRKAR2A, MAGEB1, SIN3B, KLHL12, NSL1, GDF15, OASL, BLVRA, ZCRB1, KRTAP4-12, UTP14C, MAP2K7, HTR6, NRTN, SUB1, ALDH1B1, OR2B2, PQBP1, CDK10, USF1, TAS1R1, NFKBIB, ALPI, SNAI1, PTDSS1, FANCD2, PTGER3, SST, CIRBP, GCK, HMMR, FN1, PCNA, NUP155, KCNJ4, BARD1, LRPPRC, ACAN, KCNK15, SOX12, TSG101, CDC20, SDF4, PPP4C, RAB36, CCL22, MDFI, PRKG1, VTA1, IFIT1, CHP2, PLA2G3, SPTBN4, ELOVL2, XRCC4, TBL3, RAD21, COL9A1, RAB3D, CSNK1E, VAV2, CCL17, WDHD1, MTNR1A, PPP2CA, CDX2, RACGAP1, BCAS4, SMC1B, CCNA2, GBX2, TAS2R10, MAGEA9, OR7D4, MMP2, MGAT5B, RPS6KA6, PRKAR1A, CTCFL, IL12RB2, MKNK2, XPA, MKI67, TCL1B, HAPLN1, SKAP1, GNRHR, PIK3R1, SEL1L3, MAPK3, TOP2B, TCAP, MCM4, PCSK2, UBE2I, CD83, COL1A1, CALCOCO2, GNA15, SIX5, PSMC3IP, NOC2L, RPS6KA5, CREBBP, ITPR3, PNOC, BACE1, PSMD2, ADAM2, CDK5R2, NPM1, CENPE, SEMG1, MAPK14, SMARCA2, ZFPM1, SOX9, LAS1L, SLC39A6, TUBGCP2, UBA52, TNFRSF12A, NPHS1, GPR19, PINK1, ATRIP, PLAT, DPYSL3, PDK2, ADCY8, FBL, SERPINC1, GATA1, CDK4, COL4A6, LSM14B, TYK2, NUP160, LGALS13, CHGB, RNF43, FGFR4, TOM1L1, DCN, UGT2B4, NTRK3, GALNT4, GHRH, VCAN, TG, STK16, UBE2Z, ZBTB9, PRKCB, HDAC7, TEAD3, NOL7, SEMA4G, EEF1D, ISL2, FPR1, CXCR5, ARRB2, CREM, PRPF6, GMPR2, RPN2, ROBO2, HLA-DQA1, RIOK1, HK2, SFN, TACC3, CDON, CKAP5, HGFAC, KIF2B, CENPH, NR2E3, MEN1, MAP3K11, CTNNA1, SNTG1, JUND, TFPT, ESCO2, PSMC1, VCAM1, CATSPER1, DHX9, TSHB, MYB, IL17A, DGKE, HDAC5, SDF2L1, PSMD5, ATM, E2F3, ITGB6, PAK1, VGF, TRIM48, CALCR, NFYB, REST, GP5, NMU, PARK7, RPLP0, CHAT, CCNO, IRS1, ENPP7, HSD3B2, FEV, RB1, CA9, DEGS1, CBX3, VIL1, FAU, KCNH2, PIP5K1B, CASP3, FPR2, KIF4A, MEF2A, MDM2, OAS2, DLG1, NSUN2, AP4B1, E2F8, CCK, CAPN2, CDH1, HGF, GTF2H1, RFX5, KIF1A, EME1, APOC1, TYRP1, HOXC11, E2F4, FSHB, GINS2, DDX53, TRAF2, ZFAND2A, GLP1R, MAGEB18, PAK4, STK36, EIF4G2, GOT2, PSMD13, CAMK1D, CSNK2A1, NPPA, SPP1, PAX7, CBX1, CENPK, PDGFRL, MCM6, HOXC12, HIPK4, CANT1, MOGS, PRSS2, MMP13, RXRG, SERPINA5, NUF2, GPRASP1, CDK1, RBL1, PFKM, L1CAM, FBLN1, COL18A1, POM121, KIF18A, OR6C6, BMPR1B, ZNF221, PSMA3, CBLN2, E2F7, METTL3, BRIP1, CHRD, RASEF, UHMK1, IL4I1, ADRA1B, OR56B1, MAPK8, PAH, PRKAA2, PNPLA3, NFYA, P2RY2, CCR6, FUT7, PRKCQ, MBD3L2, LIN7B, DTYMK, MX1, GNG13, CD302, MAPK8IP1, UNC93A, MGST2, CAMK2G, MAGEA12, HLCS, PLCG1, THBS2, CAMK2N2, PUF60, KIR2DL3, NUAK1, SMYD5, PCBD2, SCARB1, CD27, RGS7, MIS12, DIDO1, UGT1A5, NPB, GRP, COL12A1, S100A8, TUBA3C, ELF1, OR51E2, CDCA7, IL2, RPA2, TXNDC11, POLD1, WTAP, CAMK2A, TIMP1, KCNAB3, PIK3CA, FFAR1, CYP3A5, BLM, IFIH1, E2F6, PSMD8, LTBP1, AOC1, PCGF2, CTLA4, AIF1L, PRP4K, COL5A2, XRCC1, TP73, KLF1, DGCR8, TCF12, PLA2G1B, IL2RB, STAT5A, HTR5A, PSMC3, NFE2, PARP6, COL4A4, CHRM4, OLIG3, CTSS, PLCB4, GDF9, TPM3, PPP1CC, FBN3, MAPK10, ARFGAP1, SMCP, ARHGAP11A, ATG16L2, MCM2, SREBF2, RIPK2, PAFAH1B3, TNR, GPRASP2, ICAM1, KHDRBS2, COL24A1, GRB2, CD2, CUL3, BRSK1, RYK, EMX1, MUC15, PTTG1IP, CDC23, WDR76, INPP5K, MS4A1, ERCC2, YWHAH, NPY5R, UCP3, CRIP2, HSF1, DCAF10, GLB1, DLX5, SLC8A2, CCL15, TNFRSF9, SHANK2, GRPR, ZBP1, PEBP1, DAB1, SNW1, HOXB9, MAFK, SF3A2, THAP1, F11, CNTNAP2, PAX2, ONECUT2, RPL15, PAK6, ATP6V0B, ZBTB3, SOX30, MAP3K7, PSMB9, OR7A17, SRPK1, SLC16A3, CDSN, VTN, MAST1, GSK3A, RFC4, FGF23, IFNA2, NDE1, AFMID, CPE, MAPK1, HNF1A, PMS2, PSMF1, NMUR2, PSME1, LIN9, CHEK2, CALM1, CYP2E1, SGPP1, PTGER1, DLGAP1, DNMT3B, RUVBL2, RNF2, MEF2B, NFATC1, PRSS1, AK2, TPH2, UBB, AURKA, ABCF3, TAS2R13, BEX2, KCNJ3, SSX4, ECT2, MAP3K3, RECQL, NDEL1, UPP1, CXXC1, CD28, NCOA2, AP2M1, FAM3C, EXOSC3, QRFP, SCT, TRAF4, RECK, PLA2G2E, LZTFL1, ARF6, POLA2, KIR2DL4, CCND1, HAND2, PRKCA, SNAP25, PPP1R13L, UBE2T, SYP, POLR2K, KIFC1, NHERF1, PSMA5, PROKR2, CTNNA2, GDI1, GBP2, KCNF1, IGSF21, VAMP4, HES7, RAB17, TRIM15, CXCL13, PRKX, IMMT, CSF2, ERBB3, S100A7, SYT5, CSNK1D, GMNN, IL2RA, PLXNA3, YWHAZ, CCKAR, IFNA6, CYP2C9, OR11G2, DDR2, VIPR2, HCLS1, SKP2, OR52M1, OR8D1, ARL11, PRB3, DYDC1, PCK2, OR6T1, TRIM9, ASF1B, HOXC13, EIF4G1, PTPRA, FGF4, CENPQ, CXCR6, SLC6A3, CTBP2, AKT1, GIT1, GZMB, ZNF784, NPY1R, KCNQ2, RCOR3, CDT1, PRPF19, DRD3, GPX6, E2F2, EDN2, TP53, RBPJL, GSPT1, IRF4, CDK5, CD79A, TTF2, BMPR2, PEX5L, PSMD11, KCNJ9, GRM7, HS3ST2, EPB41L3, PAX5, COL2A1, RAB3B, ELF3, UBQLN4, IL9R, KCNA10, MATR3, CBL, ITGA1, AKAP5, FANCA, CALCA, CSK, TRPC3, PPP2R1A, GNRH1, FES, PARD6B, ACTB, IFNB1, CTNND2, KCNQ3, SKA1, BTK, DUSP4, NDUFB10, LGALS3BP, F5, PMF1, NEK2, ITGA3, SLC2A1, YWHAB, TNFAIP6, CALML5, RGS14, UGDH, TIMELESS, TMSB10, SYCE2, RFWD3, TERF2IP, GAST, DDOST, CCR3, SULT1E1, PRKCE, OR1J2, LDHC, FAS, IRF2, VAMP2, DCTN1, CHRNA4, CPNE6, DLG4, ID2, IKBKG, PPP1R8, GATA4, CSNK1G2, ITGB7, CACNA1B, CYBB, MCM10, CADPS, PDX1, CHSY3, IL3, MORN1, FLNA, MMP3, PEG3, TAF6, CDCA5, NPM2, MMP8, VDR, KRT19, TTK, NCAPG2, ZNHIT3, HIRIP3, GNAO1, MAP3K6, KCNG4, XIAP, PLCD3, OR4D11, DSCC1, CGA, PIK3C3, SNX20, PDGFRA, DCLK2, TUBA3E, FYN, BAIAP2, DDIT3, RSAD2, PRKACA, RAMP3, RHAG, MAGEA6, SIK1, OR8A1, RUNX1, IGFBP2, UGT2A3, IL9, NTSR1, ZWINT, ZNF396, ST6GALNAC2, CDC34, EIF4A3, TBC1D5, SMAD7, USP18, MAPKAPK2, CTNNB1, UBE2C, FOS, SF3B4, E2F5, OR52D1, TRIM28, CDKL5, UGT2A1, CHRNB2, IL12RB1, TAT, CIAO1, SERPINF2, NUP107, EPHA6, HJURP, TLE1, RANGAP1, KIFAP3, ALAS1, FANCI, TFRC, BLOC1S1, SLC25A6, MARK3, NMRAL1, YY1, TDG, CALML3, PKN1, SMC3, HOXB5, NPFFR1, APOE, KHDRBS1, PAX8, RET, CPNE3, ANLN, FGG, CYP2B6, SERPINA1, ITGAV, MMP16, CAMP, CCL7, CLSPN, SMS, CALCB, SCYL2, RBBP7, GPC2, SLC3A2, FCGR3A, ATP6V1B1, NPY, SFMBT1, CCDC25, FZD2, GABPB1, TAF1, IL12B, NGB, ZMYM3, FASLG, PCSK1, RGS6, ATAD2, RHPN1, XRCC5, CEP70, FIBCD1, SELE, TSC2, DCK, LMO1, TCIRG1, PIK3R5, GNAI2, TFR2, HNRNPF, GPRC5A, TCF3, NUP43, CCR9, FGF3, DMRTB1, MBL2, LATS1, PRKACB, THUMPD1, CCR2, OXTR, FAM111B, CYP2A7, CD9, IL21R, SH3GL1, MAG, MND1, FBXW11, GADD45G, CEP76, BUB1, RPA3, IFNAR1, COL28A1, KIF20B, PIK3R2, JAK2, METTL6, HTR1E, PABPC1L2A, NXPH1, SPI1, CD3D, NME5, WDR53, ARTN, AGXT2, ACP5, CCNH, PTK2B, HES1, F13B, GRM8, SPO11, RAF1, DKK1, TNF, FASTK, SLC17A2, GALE, GLDC, FCGR2A, BMP2K, CRH, TBX1, PKNOX1, SYT4, CBX8, SIRT6, BRCA2, COL3A1, FOXG1, KRTAP5-6, ADRB2, KRTAP3-1, CD22, IGF1R, KCNV1, GABPA, FURIN, PLAU, PDCD6IP, REG3A, IFNA1, SQLE, SMC4, SIM2, ZNF263, COL9A2, HCK, RPS10, DAZAP1, CSNK1G1, PBX2, INSM1, GFPT1, NTSR2, MAP3K8, PLEKHH2, FOXA2, MAPK7, POU4F2, BDNF, CUL1, NEDD1, KCNH7, NRXN1, CLIC6, ATP6V0A2, CCKBR, LRP1B, KIF2A, FZR1, HTR1F, MYBL2, RPS6KA2, COL10A1, WIPI1, ANAPC11, VHL, UQCRB, UTP18, CALM2, GNGT2, STAT3, KRT18, AR, SUFU, GRIN2A, NT5C1B, IKBKB, CHGA, CSH2, SBK1, SYNCRIP, DYRK2, AP2B1, KISS1, HAUS1, TOP2A, CREB3L3, MAGEB3, KIF14, BMX, TUBB, LCP2, F2RL3, CXCR4, REPIN1, GNGT1, GNB1, HOXB13, APOH, CKMT1B, SCNN1G, GDNF, TRAT1, RASGRF1, OR1D2, PSMD14, CRKL, CPB2, CARD14, CLPS, ANK1, MAPKAPK5, CRYBA2, PPP2R5D, PFDN5, FGB, ACOX1, PTPRN2, CDC16, COL4A1, PSMC2, CEBPE, OPRL1, TIAM1, SETDB1, CDC6, BMP4, SPAG6, NME3, PLA2G10, INCENP, ARHGEF11, TRMT2A, ADAM10, KRT20, PRC1, NKX2-2, NUP35, CD53, NFIC, DBF4, SERBP1, GNA12, CELSR3, MYOC, UGT1A9, PNKD, STRN4, COMT, SPDEF, TCF25, CIITA, ESPL1, COL16A1, LTA, SUMO1, OR4S2, ASPSCR1, NANOS1, MLN, ZCCHC10, IFNA16, COMP, FBN2, PLA2G2A, NAP1L1, CNOT6, RXFP3, SCARB2, HAGH, FASN, PSMD12, VRK3, MAPK9, USP1, NEK6, UBE2S, FRK, PPP6C, SPOP, NME1-NME2, DHCR7, PSMD4, PACSIN1, RAD51AP1, BMP7, SPARC, GNB4, RAB3IP, KLHL25, PARD6A, CYP4A11, FBXO43, PRMT7, IFI6, PIM3, CDK3, OR4C16, CLEC4C, MAGEA3, RBCK1, CKS2, CASP14, DMPK, ADCY10, CCL25, GINS1, HES6, GALNT5, PLCB1, MED24, DYRK4, DCTD, LRP1, SLC6A4, PPIE, CMPK2, GNAS, ACVR1, CCNT1, RELA, LTF, TRH, GJA3, MTA1, EZR, CNGA2, SMARCA4, LDB1, PTPN6, UGT1A10, PIK3CG, APCS, PWP2, ITGAL, TAS1R3, HEYL, RPS19, MAP3K13, EOMES, ZNF622, WAS, FEN1, NINL, GNAT1, TAS1R2, SCG3, RAD54B, MRPL10, NPBWR2, CSDC2, ESRRG, PPP2R3A, SMC2, COL6A1, GPR55, IRF7, CD80, EXO1, GABRB3, SLC18A1, ESM1, IDH2, HMGB1, CSNK2B, IFIT3, CENPL, PTEN, IGFBP5, DYRK1B, IL21, OR4K5, INS, GSR, SOCS1, NKX6-1, GRIN2C, AGRP, HGD, DDX4, ORM1, ADCY1, ZNF20, COL20A1, COL1A2, DNM2, PBK, CCT2, SKA2, OXT, CXCL9, BLVRB, PBXIP1, IL5, COL5A1, FGR, OIP5, RHO, SEMA3A, OTUD7B, CARHSP1, NDST4, EP300, RBPMS, KCND1, FASTKD4, NCF1, TSSK6, TGFBI, SNRNP40, THPO, S100A11, SGK2, OR1F1, AURKB, LHFPL4, YWHAG, RFC3, PRKCI, USP13, BOLA1, SP100, SNRPE, INPP5D, PDLIM5, EEF2K, PANK1, LRCH3, KIF11, PICK1, INA, PRKCH, WNT2, CENPU, ADIPOR1, TGM2, HERC5, PBX3, CORT, UNC119, TEX11, APOC3, CDH10, SECTM1, PRR11, ORC1, COIL, APOBEC1, LHX3, RGS10, BMP15, POMC, LCMT2, PYY, PDE6D, BMP1, NEUROG3, RFC5, DGAT1, UNC5A, CD40LG, FLT3, SPC24, OR52E4, TUBGCP3, LIPF, HADHA, ACVR1B, PRL, RAMP1, DDR1, PRKDC, IFNL1, CCNB2, DEFB4A, ENTPD5, SLC16A6, UBC, KAT2A, SDCBP2, IL1B, BDP1, PIK3R3, POGK, TOP1, RAE1, HSD17B6, GRK7, CSTA, NFKBIA, PIAS1, CXCL10, HSPA5, PAAF1, NAT2, OR52E6, CLTC, MBOAT1, TBX21, IFNAR2, YEATS4, DRAP1, ERBB2, BNIP2, LHX9, ZYX, LIPG, C2, TGFB2, CLIP1, EWSR1, JAK1, NCS1, AKAP9, POU1F1, SHANK1, GSTA2, AIM2, ASH2L, HOXC10, PXN, COX6C, TCP1, MDK, GHRL, ERBB4, UBE2U, STK4, EIF2S1, POLR2D, S100A9, ADM2, TRIB3, BLK, UBE2L6, CRX, RRM2B, PTK6, SYN1, IGF2BP1, STAR, CFH, NGF, MTCP1, CPN1, GAPDHS, RRM2, PTPRN, COL13A1, WT1, EPO, VASP, LRP8, DNPEP, PAFAH1B1, FRS2, PSMD3, ATIC, CLDN6, POLM, GNG12, SP5, S100P, ANXA7, SSTR5, RASA1, EIF4EBP1, POLB, EYA1, NR2C2, GALNT10, FOXH1, MLH1, BUB3, CDC25B, GNAT2, ARAF, ZAP70, HES4, TNFRSF11B, ITGB1, NR0B1, RTN4R, TFF1, ROR2, TRIM24, OR6A2, LUM, PRKAG1, TLX1, PTPN4, AKAP14, MC4R, CFLAR, HRH3, PTH, APLP1, CTCF, MST1R, ITGAM, MYC, PHB1, HTRA1, IMPA1, CER1, PCOLCE, CACNA1H, CTSB, NXF3, SUMO2, CDC27, HSP90AB1, OR5W2, SYT9, CXCR3, GINS4, CAMKK1, RPS15A, SLC6A5, PSMB6, OPRK1, NCKIPSD, KCNH1, PLCE1, GABRG2, VAX2, UBE2E1, STAT6, ATP2B2, FANCB, SSX2, FGFR1, CD8A, FOXJ1, BMP2, TRIM46, GALR2, NEUROD4, GREM1, LNX1, TFAP2B, MUC17, VCF1, CASP8, ZNF250, RAB3A, EPS8L3, DNA2, DUSP1, CCNE1, NANOG, CHRNA5, CHEK1, PLEKHF2, IRS4, PLA2G2D, BCAN, ATF6, LCN1, CAMK2D, RANBP1, APLP2, TNNI3K, NFKB1, TMPRSS6, FADS1, KPNA2, NR0B2, MAP4K2, NMS, LRP2, DPPA4, PSMD1, MT-CO1, KLK4, IDO1, SAT1, HLA-DRB1, FZD8, PACRG, CCR7, SMARCE1, KREMEN2, CDC7, CYP2A6, CYP3A7, CCNT2, HTR2C, TYMS, MARK2, LHX2, JUP, MAP7D1, TBR1, CCL19, CFB, SERPINE2, DAZL, STX1A, NT5M, MCM5, PREX1, CENPN, BEX1, DUSP21, FADD, OR10H2, APP, ACVR2B, SMAD4, PSMA7, PITX1, CDCA8, GNB2, PARD3, BFAR, PCNT, NME1, POLR3A, CD2BP2, SLC9A3, FGF10, ASCL1, TRPA1, CLASP1, CDK12, NEK10, STAT1, GAD1, ZC3H7A, THBS1, TH, XCL2, KCNJ6, CNGA3, CDKN2C, SNRPB, TESK2, MAGED1, HSD3B1, FANCG, LAT, CAMKK2, MELK, STK11, UTS2, LAMTOR5, COL4A3, PLAUR, PRKACG, RUNX2, BCKDK, FER, SAC3D1, SERPINE1, IFITM1, TGFBR1, REPS2, ASGR1, REN, PTPN12, DLX2, GRB7, CENPM, SYNJ2, MAP2K3, BRD2, CRK, OR4D6, TCF4, HDAC1, CPLX1, LACRT, EMCN, IFT140, SNAPIN, CXCL8, CSNK1A1, KPTN, PAGE4, CDC45, AMHR2, CCR4, UNC13A, PLG, CXCR1, STK40, F2R, OR5T2, OCLN, SPAG9, MDC1, TNPO2, LPA, TLE3, RPA1, ZNF606, CCNA1, SIN3A, SI, MUC20, RNF213, POLR1C, BAHCC1, PSMC4, AMPH, MUC1, LZTR1, SSX2IP, NPSR1, P2RY1, SNF8, TACR2, DMWD, AGMAT, POLR3K, DNAJC10, PLK4, CALM3, GNAT3, NR3C1, CKAP2L, PCM1, C8B, GAD2, FPR3, EVX1, AK7, GSTA3, MSX2, HNF4A, F2, HSPA2, LCK, EEF1A2, DDC, DTL, MEP1A, BLNK, MC3R, NDST1, CABP2, EPHA8, HTR3A, USP8, HLA-DRA, MOS, ANXA5, TAL2, ITGA11, OR56A1, GPR18, IRF5, LMNB1, CREB1, GRIK2, EFNA2, CDK7, ARHGAP39, TYR, C3AR1, CEP164, ADCY5, ESRRA, DRD1, CDC42, NPFFR2, GRK6, DPYSL5, KIF15, OLIG2, GABRB2, CDCA4, LYN, KIF23, DRD4, ETS1, GPX1, P4HB, TAF1C, ENTPD4, LNX2, PDYN, GCG, N4BP3, GATA3, SHC1, PTTG1, FZD1, ZBTB7A, SMARCB1, SLC26A1, NPR2, TAAR1, ENTPD1, NT5C, GNAZ, LIG1, CASK, BMPR1A, MAP2K2, FHL2, NCAPH, TPH1, BCAR1, CDC25A, CSAD, TRRAP, PRAC1, LCMT1, DHRS13, NUSAP1, TYMP, KCNH6, GATA2, TBX5, SKA3, RNH1, NCBP1, GRB14, DDX60, SUMO4, GRK1, WNT7B, SUZ12, FGFR3, UHRF1, DGKZ, HUS1, HDAC2, TRIM16

Column: mmc2.xlsx-Table_S2-Basal
Genes (1555): BRD2, GUSB, EGLN2, CRHBP, CDK4, ENPP2, HMGCL, HTR1E, UGT1A4, FPR2, MC2R, MYL2, ARMC6, MAK, PIK3CG, SERPIND1, ALDH1A2, EREG, NR2F1, CSNK1A1, PDE4C, STAT3, SSX3, LYN, MAP2K1, PIK3R3, LYPLA1, TANC1, CARM1, CYP19A1, CAMK2B, CYP3A43, NPR1, TPM2, NOS2, CSNK2A1, IFNG, CNR1, COL3A1, PTHLH, DNM2, GSK3B, ITIH2, PIP4K2A, SCYL2, SPDEF, HTR1A, CTNNA1, TLR4, ABCC8, HTR5A, APOF, SHH, NEB, MGLL, ANGPTL4, MYOG, ELK1, CXCL16, PRKCZ, F10, PINX1, CXCR2, FGF1, CHST5, RGS1, VIPR2, CENPB, PAX2, CAMK2G, DDR1, DNAH9, ADCY8, PLIN1, PROK2, UGT2B7, WNT9B, GRB7, ETS1, HIF3A, TBXA2R, HEMK1, EPB42, MEOX1, MYL1, GSK3A, SYNJ1, ELSPBP1, HES1, CDK6, HIRIP3, SNTB2, PLA2G10, CD40LG, HAND1, P2RY12, BRD4, NTSR2, PRKCH, MED23, STK32B, UBE2I, IGF1R, MSX1, PSMD4, CLK1, CPNE6, ADCYAP1R1, EPHA3, GRK6, TCEAL6, ACTN1, CYP2A13, TGFB2, PEX5, MASP1, PROKR1, MYH1, CXCL5, GDF9, ESRRG, STK10, RIPK3, CST3, CCL24, SCD, TWIST1, RBP4, NR0B2, ACKR3, WNT10B, MAP3K14, DDR2, AURKAIP1, FGF2, SGK2, OXT, RIOK1, FGF4, CD44, ACTA1, PON1, AKR1B10, GATA6, NTRK3, COMMD3, TRPC5, SRPK1, EPHA6, GTF2F1, RORB, DYNLRB2, GC, AOC2, SEMG1, RNASE8, GPX2, CYP3A7, PIK3R1, ELK4, AURKC, SERPINA11, MYLK, NID1, SLCO1B3, HBZ, STK25, ALDH1A1, BMPR1A, XCL2, NEK9, PDK4, CALCR, NR0B1, HNF4A, ALDH9A1, PRL, NR2E1, PTK6, DMRT2, TACR1, ENPP3, NRG2, CSNK2B, TTR, APC2, PTGER3, MAP3K8, PTGS2, PAK4, DDX5, ERBB4, ARRB2, CDIPT, UBE2J1, SSTR5, GFRA1, MED19, GATA4, FSHR, FGB, RUNX1T1, KLK2, CX3CR1, HBEGF, LIPF, NT5C1A, ADRB2, OPN4, MKNK1, PAEP, MYOC, PRKAG1, TP53RK, CITED4, AAK1, DDX3Y, CCR1, PPP1R12C, ANKS4B, GSTM3, SCT, ADIPOQ, APOB, MTNR1A, ROCK2, PROKR2, NHLH1, ID2, HAP1, PKN1, ADCY2, ZYX, INSR, CDK3, PGAM5, KIT, CCL19, NRAP, ASCL3, GIPR, EIF2AK1, AGTR2, FGF23, IL6, NKX2-1, DCN, PDIK1L, APOC3, EBI3, GPR18, IGSF21, CLIC1, VCAM1, AACS, CYP21A2, ZFY, RIOK3, KAT5, MAP3K3, SNAI2, UGT2A3, ID3, UGT2B28, MAP2K7, ANK2, RPS6KA6, GNRH1, TGFBR1, NKX2-5, APOH, LTF, SRF, FOXA2, MYH7, CACNG6, SERPINA1, CYP4A11, IQGAP1, DUSP22, BLVRB, RPS6KA4, XCR1, PAK2, PTK2B, SIN3B, FASTKD5, ALDH1A3, ADRA1A, GALR3, SCTR, MED21, SCGN, F2RL1, PRKCG, TIMP1, ANXA2, CRYAA, LMX1A, TAC4, ITPKB, CCR2, PLA2G7, ADRA2C, EPOR, DRD4, PTH1R, GGT7, AVPR1A, FGR, GLP1R, PCNA, MAPK11, UGDH, CTTN, TAC1, NRBP2, STK36, EPHA7, SERPINB13, BDNF, TEAD1, CTSG, ALDH6A1, MAFK, MED22, ANXA1, CXCL8, RPL3L, CD36, NR4A1, GRB2, DCLK2, CACNG3, ABL2, TFG, MITF, CACNA2D1, SPRY2, PTEN, FASLG, P2RY13, MAP2K6, TTBK1, TERF2, F7, POLR2A, FOXA3, HIPK4, UTS2B, KCNA1, HMGCR, WEE1, MAP3K7, SUMO2, ALX4, SYK, TAT, ADCY9, CCL21, CSF3, MAP3K5, CYP3A4, ZBTB33, NMUR1, LRSAM1, EYA1, NPSR1, CYP26B1, PRKX, ALOX12B, GPX1, CALM3, RAD21, PLA2G2F, APOA5, PRKAA2, JUND, LRIG1, SLC27A6, ABL1, RPS6KA1, DAB1, PTGFR, TPM1, GJB1, KCNA5, GSTP1, RGS4, CACNG1, PAK6, EEF1A1, CYP1A1, PRKACB, TMSB4X, ODC1, TSC22D3, CACNG2, TRAF3, PAX3, KCNA7, EPHX2, MYOZ1, OXER1, F13A1, CAMKK2, PRKCB, HRH3, SOX2, ITGB3, PYY, CCL25, KCNH5, EPS8L3, C1GALT1, KCNQ2, TFF2, IRS1, CTNND2, EDNRA, PAK1, FST, TRIB2, HCK, FCHO1, P2RY2, TRIM54, LPAR3, TCAP, HTR1F, NPW, OLFML3, CHGB, GNAS, GPX6, STK4, EDN1, MYB, VPS11, CRH, BLK, SPINK1, PTGER2, PIP4K2B, MAPK7, GLYAT, ATP2A2, APP, NGF, UGT1A1, CXCL9, GRM7, TRDN, ALOX15B, SOST, CYP2D6, HNF1A, MEOX2, RBM17, PTN, PKN3, ALX1, RGS7, SULT1E1, ALB, RAB17, GPRC6A, ZNF24, THRB, ANGPT1, NT5E, GSG1, KCNH8, SCYL3, PHB1, AGXT, FRK, NUAK1, LRRC31, IGSF1, PLCG1, ADIPOR1, NUCLEOLIN, ADRA2A, MGST3, GSTA2, MAG, C8B, RPS6KA2, NRBP1, PRKG1, PDGFRL, XRCC6, GFAP, CFD, ITPR2, ADORA1, CDK7, DNASE1, RXFP3, NTSR1, EPHX1, PAH, PRDM10, CHRM2, SERPINA6, GALR2, LRP5, RGS18, CHRM4, ADRB3, EDNRB, IDO1, RORA, MAGEA12, GABRB2, RPS6KA3, FBN1, CCR9, SNTG1, ATRNL1, HP, CDK5R1, CCR7, NPPC, KCNC2, RETN, NEK8, MGST2, TRIM72, ACACB, STYK1, KCNA4, BMX, ADCY1, SNRK, CYP1A2, SDR16C5, MDFI, CAMK2D, AGRP, MED30, TRHR, PPP4C, PIK3CA, CGB5, BAAT, MAGEB6, NPY1R, PDE11A, HBB, CPAMD8, RPS6KB1, PLA2G12B, WWP1, NR5A1, FGFR4, MYBPC1, TAGLN, CTNNBL1, LCMT2, FLT1, C3AR1, VGLL2, UGT2B4, PIK3C3, PPP1R12A, BCHE, SGK1, SYT4, CYP26C1, HSP90AA1, MLKL, COL2A1, KCNA10, ILK, SIN3A, SUFU, LPAR2, CTNNB1, CCL16, MYBPH, UGT1A7, FBLN1, SMAD3, CDH13, NPY5R, TBX3, LIPC, GPC1, MYOT, C6, LCN2, SELP, AXL, DRD5, QRFPR, EIF4B, ELANE, CYP2B6, TUBB3, SST, HDAC1, EDN2, CYP11B1, THBS1, HDAC4, PCYT1B, PDK3, GPX7, NMS, MAP2K4, SMPX, PRKAR2B, NTHL1, SERPING1, TBX4, STK38, ALDH3A1, STK38L, BRS3, TCF12, ADCYAP1, FOS, HTR4, AVP, OPRL1, HSPA8, JAK2, ST6GALNAC1, DLST, ASIP, OPRD1, EYA2, PLA2G3, TRH, ADH1B, CXCR3, GNRHR, SERPINA4, UGT1A5, OXCT2, TSPO2, ADCY5, TGFA, SLC10A1, CRIM1, PPARG, F8, PDGFRB, SERPINF2, STS, RPE65, FMO3, MAPRE1, CSRP3, TRMT11, IFNA1, PNRC2, CSK, NR4A2, RPS6KA5, SCGB1A1, CALM1, MOS, NCOA2, FLNC, AUH, SAP130, PIP5K1B, PAGE4, UCP2, DCLK1, B3GALT1, ACSL1, MAPKAPK5, GATA2, MYL4, HTR1B, ACVRL1, S1PR1, CACNA1S, ACTN3, CITED1, FYN, USP37, DRD2, WNT4, CHD9, STAR, HSD17B8, SSTR1, IGFBP3, SELPLG, CGA, THBD, ZNF263, PICK1, TNNT1, CDC42BPA, ALDH7A1, PZP, PTGIR, INHBB, SERPINA7, RNASE4, PTGER4, GSTA5, GCSH, NANOS1, SULT2B1, EGR3, MAOB, SMARCB1, NUPR1, PRKCD, CYP7A1, F13B, SPAG7, PLAU, WNT7A, RPS4Y1, KERA, MYH13, F3, PKLR, LATS1, PLA2G2E, CEBPZ, G6PC1, OR7A5, ERBB2, NGFR, GABRG2, BCL6, ANKRD2, RXFP4, BMP4, UHMK1, POMC, ZNF410, SYT9, TAC3, BDKRB1, HTR2B, COL1A2, ANXA7, TXNIP, PIM3, ITGA2B, PMCH, RCVRN, FGG, ADRA1B, ACSBG2, NPFFR1, SCG3, CARTPT, RXRB, IGSF10, CXCL6, ADRB1, ALDH3B2, CCND3, CCR5, P2RY14, LACRT, GSTA1, OXCT1, BMP2K, GPRASP1, PLA2G15, PTGDR, SIRT1, SORT1, OPRK1, DGAT2, PNMT, RXFP1, KDM3A, IGF1, IL18, ALDH1B1, BCKDK, TNFRSF1A, PREP, ACTG1, PLCZ1, NPY4R, TFPI2, MED31, DBH, RYR1, ADH1A, KAT2B, MSX2, MYBPC3, SERPINF1, CKMT1A, DYRK2, APCS, CYP3A5, CXCR5, NRP1, GCG, CSNK1G2, TBX6, GPD1, WNT8B, ACE2, CCR8, UBC, FAAH, GLRB, UGT1A10, GSS, WNT1, CHKA, NPR3, RDH11, FGF8, CES5A, COQ6, SPEG, HSD17B2, CEBPE, CEBPB, UCP1, CSNK1G1, RAF1, GRP, GRIA4, MAP3K13, S100B, ACVR1C, GNG2, KRTAP4-12, TYRO3, IL4, DLG4, SNCA, CALML3, WNT8A, MYC, NTS, UGT1A8, JPH2, MAPK8, YES1, NF1, KISS1, ACAA2, NMU, REST, HMGCS2, TFAP2B, CCL28, BLVRA, MAP4K2, TNNT3, HADH, MYBPC2, PLA2G2D, PPP1CC, KRT39, ADH4, OLIG3, OR7C1, TSSK2, LIPE, RXFP2, EDN3, FBP2, TTN, PTPRZ1, GSTK1, SSX2, KISS1R, GSTM5, CAV3, PRKACG, PRMT2, CREB1, MAEA, NRGN, FHL1, MYH2, MAPK1, GNA15, CYP2A6, PRKCI, PDE3B, DEFA5, CSN3, ELN, NOS3, PLA2G2A, UNC45B, PIK3R4, BEX1, NFKB1, PRKAA1, P2RY4, EEF2K, PROK1, NMNAT2, SOX30, TSHB, PIM2, MS4A1, GRPR, PLA2G6, FASTK, HEY1, YWHAQ, CDK10, PDE8B, CDX2, EXOSC10, NPY, UGT2B15, SREBF1, TNF, ATM, F2R, CHGA, MEF2A, PCSK1, AR, DLG2, PRMT7, FASTKD4, FASN, HSD17B12, RDH14, MYL7, LIN7A, GATA1, PIK3C2G, LYZ, IRAK1, CCL11, PRKCA, CALCB, HDAC5, KRT4, AKT3, GRK5, KCNV1, FPR3, TNK2, CYP11B2, AMPD1, PRMT8, TF, PRKCQ, NPY2R, ANKRD1, CCL14, LEP, CAMK2A, EIF2S2, ADORA2B, ITGA7, MEF2C, MYOD1, UGT1A9, CFTR, RAX2, EPHB4, SSTR4, GH1, PNLIP, GYPA, PDYN, CYP26A1, OXTR, PRP4K, UGT1A6, CCR3, KNG1, PTAFR, PLN, NOG, NPR2, HSFX1, TMSB4Y, GNAQ, STK40, MAPK9, MYO1C, MSTN, AQP7, PTH, ASMT, CDK5, CXCL14, KRTAP3-1, GKN2, INPP5E, VRK3, GLP2R, TCF3, PTGER1, MLNR, NPB, KCNJ3, CYSLTR2, GTF2A1L, TH, GNAI2, HTR2A, GLRX3, BHLHE41, TRIM28, VTN, LPA, CKM, PRKACA, MC5R, MBL2, PDPK1, GTF2H1, CCKAR, MAPK10, CIDEB, PF4, ZBTB16, GFRA2, NCOA3, CAP1, INS-IGF2, BRD3, MIS12, ADCK2, PGC, EGR1, GPX3, SERPINE1, BMPR2, PHYHIP, PLA2G12A, ACTA2, HBE1, MYF5, CDKL3, F2RL3, LCK, INPP5B, STK31, FCN2, TRIB3, SLCO1A2, MPO, ASCL1, AVPR2, LCMT1, RB1, SPOP, FZD1, GPRASP2, UTS2R, UBQLN1, HRH4, PDK2, GNG8, HADHB, ENPP6, IGFBP4, ALDH3A2, MYPN, DLGAP2, CDK2, CLPS, PLA2G1B, PRM1, ADH7, WNT3A, CAV1, ODAM, GABRA4, AGTR1, HTR7, FOXC2, HTR2C, CES1, IAPP, PXK, CDK9, MGST1, ARAF, MARK3, GLRA3, ATP6AP2, HOXB13, TRIM55, MATK, FES, TNNC2, CLU, FFAR1, CYP17A1, CXCL12, AHSP, BBS2, AGR2, ATP2A1, FZD4, TYR, CCL17, HOXD4, CRX, TAL1, MME, TTBK2, CSNK1E, PLG, PPP3CA, FGF9, LRP1, CXCL13, F2, ALOX15, MC3R, CEL, VIP, ITGAM, DDC, TRIB1, CD81, ACTB, CCL13, DEFB4A, SLPI, CCL15, EEF1G, FOXO1, IGFBP1, LALBA, CDH5, MAOA, DYRK1B, CALML5, NR1H4, NOL7, BMPR1B, SOX10, KAT2A, HSD11B1, RPH3A, GPER1, ALDOB, SAG, FOXA1, PRMT3, KHDRBS2, GALR1, MCHR2, FGF20, PPBP, CSF2, GSTZ1, EP300, SLCO1B1, MFGE8, REN, CXCR1, IL1B, PRSS1, TMOD1, OGN, SLC4A1, ZBTB9, DEFB1, GNA14, TOLLIP, HSD3B7, TGFBR2, PIGR, ISL1, SPARC, SLC10A2, GHRL, MYOZ2, EFNA3, CYP4F11, ACTN2, ACAT1, ACVR2B, AQP2, MAP1A, NR5A2, C3, EIF4A2, CER1, NPBWR2, RGS6, PIK3C2B, PDE2A, CMA1, CBL, FN1, GSTO2, NTRK2, KCNH7, CHRNA1, CES2, FGFR2, AK5, ACVR1, PSKH1, GDNF, CPNE3, RDH12, CCL1, TCF4, VIPR1, ACVR1B, ERBB3, CTCF, GABRB1, STK24, TNNI3K, NMRK2, SLC35D2, FGA, HCRTR2, MAPK14, NPFF, UGT2A1, MCHR1, CDKN1C, EGFR, HSD3B2, MAPKAPK2, SPTB, UCP3, GAST, ADHFE1, ESRRA, GRIN2B, PPP1R3A, EGF, ADRA1D, PRMT6, PFKM, ALOX5, BMP5, KLK1, OTC, ONECUT1, CCL23, LBP, NANOG, TNNI1, GNRH2, VDR, CYP11A1, TPH2, PF4V1, GABRB3, IPMK, UCN, UBE2U, ARHGAP20, CALM2, UGT2B10, HDAC8, CPE, CNN1, TRIM63, MYOCD, KRT1, KRT5, S100A7, LDB3, FMO5, PRTN3, COL17A1, NLGN1, KCND3, STMN2, IL20, CORT, ADH6, SELENBP1, ULK3, ZNF556, SLC25A25, PRKAG3, LHCGR, NCOR2, CCDC85A, MMRN1, CSN1S1, SPI1, EIF3E, C1QB, VIM, AHSG, MLYCD, RARA, MYLK2, MAPK3, AGT, ALOX12, APOA1, PRLH, NUP62, RXRG, IL33R, LPL, NR3C1, WNT2B, MIP, WNK1, GSTT2B, PRMT5, CRKL, NRG1, NPS, DLX2, FOSL1, GPX4, CSF2RA, STK16, FOXP2, OPRM1, CUBN, PLK3, MTNR1B, SEBOX, TACR3, CCKBR, WNT7B, FPR1, METTL6, COMT, NEK3, FGF19, PLA2G4A, HDX, TLN1, MDFIC, GSTM4, PIP5K1C, AVPR1B, LTB4R, MYLK3, TP53, FGFR1, EWSR1, RARG, ITPR3, ADM, GGT1, CYSLTR1, PIM1, PRKAR1A, CCL4L2, PFKFB1, PTGDR2, DNAH7, AMBP, CMTM6, IRAK3, IL5, KLK3, IL12B, BRCA1, UTS2, PNLIPRP3, TACR2, LBX1, ESR2, MYL3, RHAG, CAMKK1, TNIK, GSTA3, TPM4, ORM1, FSHB, SDC1, PPARA, NEK4, NEBL, CCR6, RFC1, EMX1, C4BPA, CREBBP, CYP2J2, MAP2K5, CA4, LEPR, FABP9, CD99L2, IL2, PENK, GHR, GNG13, MED15, BMP2, NEK6, FADS2, DDIT3, IL9, UGT1A3, CEP72, CDC42, NPPA, ZCCHC8, HCAR2, TBX20, NEK7, NRXN1, SART3, RCOR3, MAP2K2, RAB3A, GLRA2, MYL11, SERPINA5, LRP2, GSTM2, LHB, ABCB11, EFNB3, TRIM27, UGT2B17, CYP2E1, PDE6H, DYRK4, INPP4B, G6PC2, WIF1, AKT1, USP15, MLX, CHEK1, NME5, CYP2C19, CSN2, CRP, PNOC, NOC2L, SGCG, HPR, TAF1, NMUR2, ENO1, PCSK2, NAT2, JUN, PAX7, DPYD, GOLGA5, RPS6KL1, KCNG4, CAMK1D, DRD3, ADH5, GGT6, WNT2, MKNK2, GNAT3, GREM2, SLC2A2, GRM5, EN2, PTH2R, PDGFRA, NOS1, WNT16, RET, CCND1, ALDH2, MLN, HBA1, CYP2C9, LDHD, RAC1, ID1, CAMK4, RAB27A, HSD3B1, ADCK1, IGFBP2, CACNG8, PPP1CB, LCT, MET, FGF10, LPCAT4, CALCA, CCK, PLK2, OBSCN, PTF1A, ARHGAP32, TFF1, LGALS3, TNNI2, ACTR1B, MAP2K3, TYK2, CTSE, ACOT12, KRT13, ZAP70, PPP3CB, FGFR3, PON3, NEK10, CSNK1D, CYP2C18, CXCL2, TNNC1, MYF6, GRK7, SLN, IL22, APOA4, FABP4, TSSK1B, GRAP2, PLCB1, HCRT, GALNT18, LCLAT1, POU1F1, UBE3A, RIOK2, FABP1, SEMG2, NPFFR2, SERPINC1, TBP, SP1, FMO2, DAPK2, GHSR, RYR2, C4B, CYP2A7, CYP2C8, MEP1A, CLK2, MC4R, GHRH, PACRG, DES, NEU4, GRK1
